Paper: PMC9487049
Source: Rummagene, which extracts columns of genes from supplementary tables. Genes are given as human symbols even where the study used another organism, and not in the table's order.

Column: 13046_2022_2481_MOESM1_ESM.docx-0-Gene
Caption: Total RNA was extracted from 2 consecutive **1**  Additional file 1: Supplementary Table S1. Automatic definition of cell types by NanoString nSolver Software. Supplementary Table S2. Automatic definition of immune pathways by NanoString nSolver Software. Supplementary Fig. S1. Representative images of cell-to-cell distance analyses. (A) For mean distance between different cell subtypes, the nearest neighbors analysis was used. The mean distance between tumor cells (light blue dots) and the nearest CD8+ cells (red dots) is represented in the figure as an example. (B) The count within analysis was employed to calculate the percentage of reference cells, among the total number of reference cells, which are present within a 20 μm radius from at least one cell of a different phenotype. The percentage of tumor cells (light blue dots) within a 20 μm radius from a CD8+ T lymphocyte (red dots) is represented in the figure as an example. Original magnification X20. Supplementary Table S3. Differentially expressed genes (DEGs) between HPV-positive and HPV-negative (used as baseline) OPSCC patients. Supplementary Fig. S2. Differential expression of immune-related pathways and cell type genes in HPV-positive and HPV-negative OPSCC. Trend plots depicting differential expression of predefined (A) pathway genes and (B) gene expression-based cell types in HPV-positive and HPV-negative OPSCC. Supplementary Table S4. Correlation analysis between immune cell populations in HPV-positive and HPV-negative primary tumors and metastases. Supplementary Fig. S3. Immune cells in primary tumors and related metastases. Density (number of cells/mm2) of different immune cell populations in HPV-positive and HPV-negative primary tumors and metastases. Supplementary Fig. S4. The immune cell contexture of metastases correlates with patient outcome. (A-C) Kaplan-Meier survival curves for disease-free survival according to the immune cell composition of (A) the entire cohort (n = 39), (B) HPV-positive (n = 24) and (C) HPV-negative (n = 15) lymph node metastases. The median cut-off of each immune cell subset density was used to separate high and low infiltrated groups. Log-rank p values, hazard ratios (HR) and 95% confidence intervals (CI) are reported in each graph. Supplementary Fig. S5. The density of immune cells differs between females and males with HPV-positive lesions. Density (number of cells/mm2) of different immune cell populations in females and males with HPV-positive (A) primary tumors and (B) metastases
Genes (22): GZMA CD19 HSD11B1 KLRB1 PTPRC TNFRSF17 KLRD1 CCL13 BLK LAG3 CD8B PRF1 KLRK1 MS4A1 CTSW GZMH GNLY EOMES GZMB CD8A CD244 CD209

Column: 13046_2022_2481_MOESM1_ESM.docx-0-Gene_1
Genes (20): FOXP3 KIR3DL1 TBX21 IL21R FCGR3A MS4A2 CD6 CD3D SH2D1A CD84 CD163 CD3G KIR3DL2 TPSAB1 CD68 S100A12 CSF3R XCL2 NCR1 CD3E

Column: 13046_2022_2481_MOESM1_ESM.docx-1-Gene
Genes (242): HLA-DQA1 GZMM GZMB KIR3DL1 GZMK ITGA4 CXCR6 CD79B ITGAL IL6 C4B IL5RA TICAM1 C6 CD1E NOD2 ITGB2 TYK2 KLRG1 SLC11A1 C1QB CCL3L1 SPP1 IL6R IL32 IL7R CXCR3 IL1B CD38 IFNA8 KIR3DL2 JAK1 TIGIT ITGA5 IL4R NUP107 IL12A CCL5 IRF4 KLRC2 ITGB3 HLA-B ADA C1QA TLR8 CCND3 C1S CEACAM6 ALCAM FUT7 ABL1 ITGAX JAK2 CD8A CD276 CXCL9 TAPBP CD5 CCL22 KLRK1 IL22 CSF2 HLA-DRB3 IL23R GNLY TNFSF10 CCR5 CD70 C4BPA CD27 IL5 CXCL10 PRG2 GZMA TNFRSF14 HLA-DOB CCR4 TNFSF18 HLA-DPA1 OAS3 IL15 CD3E HLA-C STAT1 IL10 CXCL11 CR2 CD19 CXCR5 CTSG HLA-DMB IL7 BID HLA-DPB1 IL13RA1 ATM TGFB1 TAP1 ITGA2 IL26 C7 IL2 IL18 MR1 IL25 C9 CSF3R CEACAM8 IL12RB1 RAG1 CCL25 IRF1 ITGB4 CD274 ITGB1 TLR9 EPCAM TGFB2 CD80 HLA-DQB1 SYK HLA-DRA ITGAM CTLA4 IL17A IL10RA ICAM4 IFNL1 IL23A IFNG C8B PRKCE IFNAR1 CCR2 IL1R2 C2 GZMH IL1RN ITGA1 ICAM3 PTGS2 HLA-E SH2D1B HLA-DRB4 THBS1 CD2 LILRB1 PSMB10 IDO1 IL11 DPP4 C8A MYD88 CD47 CXCL8 IFNA7 IL34 ITGAE IL16 C1R IL12RB2 SOCS1 MCAM IFNA2 BLK PSMB7 CCR1 PSEN2 NCR1 C5 FLT3LG BIRC5 IL18R1 VEGFA C8G EBI3 LCP1 TLR6 CASP3 MS4A1 KLRC1 LBP IL18RAP TNFSF14 IFNA17 VCAM1 KLRF1 ICAM1 BCL2 JAK3 TLR7 HCK PRF1 IL2RB ICAM2 IL1A SBNO2 HLA-DMA CMKLR1 CX3CL1 F2RL1 CD86 CD1D TLR3 IFNA1 CDKN1A LTB IL12B CXCR4 FOXP3 IL19 CEACAM1 ITGA2B PSMB9 TLR10 CD7 KLRD1 IL4 IL13 KIR3DL3 TLR5 HLA-A TAP2 TLR2 LAG3 BAX IL17B IL17F IL9 PDCD1LG2 TLR1 IL24 IL27 TLR4 KLRB1 IL21 TNF FAS ITGA6 PTPRC TNFSF8 THBD

Column: 13046_2022_2481_MOESM1_ESM.docx-1-Gene_1
Genes (201): TNFSF13 IRF1 CCL13 GZMM STAT6 OSM LAG3 CXCL9 BLK CCR1 LIF TNFRSF14 IL17A GATA3 IL21R LAMP3 PTPRC IL6 DOCK9 CD38 HRAS MSR1 IL11 KIT SERPINB2 IL4R CD19 CTLA4 REPS1 PLA2G6 CXCL11 SMPD3 MAF GTF3C1 CD70 IFNGR1 ITGA1 CDKN1A CD6 ETS1 TNFSF18 KIR3DL1 IL5 GZMB CD274 TNFRSF18 TNFRSF12A BTLA TNFRSF17 KIR3DL3 CCR5 SYT17 CD7 LCP1 MME PDGFC GZMK CD44 TNFSF8 TNFRSF4 ABL1 IL18RAP IL17RA CD5 TNFRSF11A EGR1 CLEC7A F2RL1 IL2 CD47 MS4A1 RAG1 ANP32B TNF MPPED1 MS4A2 CD8A ICOSLG BATF CCR7 KLRC2 HAVCR2 TNFRSF8 TNFRSF1A IL12A KIR3DL2 GZMA IL12B RORC IRF4 TNFRSF10C CCL19 MRC1 AKT3 CD36 TNFSF14 CR2 CD1A EWSR1 CXCR4 FEZ1 TP53 LTB TNFAIP3 TNFRSF1B LCK ADORA2A FUT5 TNFRSF11B TNFRSF9 KLRF1 TNFSF4 CD1B FAS PLAU TIGIT USP9Y PRKCD RPS6 SOCS1 GZMH AICDA CD27 IL2RA CXCR3 IL13 RRAD CD80 KLRC1 CXCL10 CHIT1 LTK CD8B PTGDR2 TNFSF13B CD209 IL4 TNFSF11 TPSAB1 IGF1R EPCAM CD40 IL13RA1 NEFL FOXP3 IL12RB1 IL10 CXCR5 CD1D KLRK1 TNFSF12 ADA PMCH ICOS ARG1 CD68 TBX21 TNFRSF13C CD3G SMAD2 NRP1 IL18R1 LAIR2 TFRC KLRG1 EOMES CSF3 IL15RA IL3 IL18 CD1C CD3E IL3RA TARP IDO1 IL12RB2 TNFRSF10B KLRB1 CCR4 TNFSF15 NCR1 IL7R IL13RA2 KLRD1 PSEN1 TNFRSF13B TGFB1 TNFSF10 IRF5 HSD11B1 CD163 CD86 F13A1 DPP4 LILRB1 STAT4 CD79B NOS2 FN1 CD2 IFNG

Column: 13046_2022_2481_MOESM1_ESM.docx-1-Gene_2
Genes (265): CX3CR1 MFGE8 CD34 LILRB2 CCR1 CCL22 A2M PASD1 HLA-E REL IFI16 STAT3 MAGEA4 CCL24 ICAM2 NFATC1 MAGEC1 SPN CMKLR1 CXCR1 ATG7 LILRB3 ELANE CEACAM8 LYN APOE RUNX1 CD276 NFATC3 MICB CD247 ICAM4 IRF4 ITGB1 CCL17 IL6ST IFI27 CD44 IFI35 TNFSF12 TNFRSF1A COL3A1 CXCL5 CCL7 IFIT1 IL22RA2 HLA-B MAGEA12 C1QBP IRF8 PVR BCL6 NT5E FYN CXCL13 TNFRSF14 SPINK5 PBK IL15 ATG16L1 CCL27 ICAM3 ICAM1 SYCP1 CSF2RB BAGE KLRK1 CCL8 CCR7 CCL25 SPO11 CXCL14 CXCL11 IL17B TBX21 IL19 CD160 KIR3DL2 CTSG INPP5D ITGB2 KLRD1 CMA1 CTSW CSF2 PPBP KLRB1 CXCR6 CD86 JAML SELE HMGB1 CCL19 VCAM1 TNFSF13 THBS1 CXCL16 ICOSLG CD40 DPP4 CDKN1A EGR2 KLRG1 RELB ANXA1 PRM1 LAMP1 CASP3 CCL13 HLA-G KLRC1 IL3 LAG3 SH2B2 MS4A2 CD7 CD36 TNFSF15 LTA TNFRSF13B CD8B TCF7 CTAGE1 XCL2 MAGEC2 IL1B JAK1 NOTCH1 STAT2 IRF1 PECAM1 CCL15 CCL3 PSMB8 SPANXB1 STAT5B SEMG1 CD40LG CD5 ITGA4 IL13RA2 CCL28 CT45A1 IL12A SELL CRP CXCL9 SSX1 JAK2 ABL1 FCGR2A IFNL2 TNFSF4 TYK2 CCL5 TGFB1 LILRA1 IL32 IL22RA1 CD200 IFIT2 C3 CD47 BAX CCL16 IL5 LILRB1 CXCL1 MAGEA1 MAGEB2 CXCR4 CX3CL1 IL11RA IL2 IRF2 POLR1G ITGAL DDX43 C3AR1 ATG10 CCL11 HLA-DMA CCL4 CD3D AMBP CXCL8 CKLF TNFSF13B CCL26 IL4 CCRL2 NFATC2 CXCR3 SMAD3 XCR1 CXCR5 CCL20 SSX4 IL17RB MAGEA3 KIR3DL3 STAT4 CTCFL LCK CARD11 CXCL10 PDCD1 FCGR2B CTAG1B SPA17 FCGR3A ITGAM CXCR2 CD19 CCL14 PLA2G1B CD38 CCR4 HLA-C TNFRSF1B IL2RG ILF3 CXCL3 PRAME ROPN1 CD3G CD163 TNFSF11 SIGLEC1 CCL21 MERTK TNFSF14 ULBP2 CCL18 IFITM1 IFNAR2 CDH1 RUNX3 IL2RA LTBR CXCL2 CXCL12 CD81 CCL1 CXCL6 SPACA3 CD80 STAT6 CCL23 MICA CCL2 FCER1G GAGE1 CD96 HLA-A STAT1 KIR3DL1 BID RORA JAK3 FAS TAL1 CCR3 TNFRSF13C TNFSF10

Column: 13046_2022_2481_MOESM1_ESM.docx-2-DEGs
Genes (30): GZMK PRF1 FADD EOMES FEZ1 S100A12 MARCO IDO1 IL32 GZMH KLRC1 CD8A TRAF2 CXCL9 C8G IL12RB2 MST1R ICAM4 GZMA GNLY VEGFC CXCL8 CXCR3 CCL5 F2RL1 IL17RB MUC1 CXCL14 KLRK1 CD8B
